Paper: PMC8850634
Gene lists read by software from the paper's tables and supplementary files (Rummagene). Names were converted to human gene symbols, whatever the organism studied; row order is not kept.

Column: Table_1.xlsx-899_DEPs_in_OS_cells_after_AIL-Unnamed_2
Caption: quantifiable with at least two peptide fragments. 899 DEPs (342 upregulated and 557 downregulated, **Supplementary Table 1**)  Click here for additional data file
Genes (894): A2M, AASDHPPT, AASS, ABCD4, ABCE1, ABCF2, ABHD17A, ABI2, ACLY, ACTBL2, ACTR3, ACYP1, ADA, ADAM17, ADAT1, ADGRL2, AFP, AHSG, AJAP1, AK5, AK6, AKAP10, AKR1B1, ALB, ALDH1A3, ALDH1L1, ALDH5A1, ALKBH8, ALMS1, ALPL, AMBP, AMDHD2, ANKRD40, ANP32E, ANTXR1, AP2M1, AP3M1, APBB1, APOB, APOE, APOH, APOM, APP, ARB2A, ARFGAP3, ARHGAP23, ARHGEF16, ARL1, ARL4C, ARMC1, ARSA, ASAH1, ASF1A, ATF7, ATF7IP, ATOX1, ATP5F1D, ATP5MJ, ATP6AP2, ATPAF1, ATXN10, B2M, B4GALNT1, B4GAT1, BCAM, BCAS3, BCL2L13, BCL7C, BET1L, BGN, BPNT2, BRAT1, BRCC3, BRD3, BRF1, BRI3BP, BRIP1, BRMS1L, BSG, BTF3, BTF3L4, BZW2, C16orf46, C19orf47, C1orf174, C3, C6orf141, C7, C7orf25, C9, CADM2, CALM3, CALML3, CALR, CAMK1, CAMK2D, CAMK2G, CAMK4, CAVIN1, CBX3, CBX5, CCDC43, CCDC9B, CCPG1, CD109, CD2BP2, CD59, CD99, CDC42EP3, CDH11, CDIPT, CDKAL1, CDKN2C, CDKN3, CDV3, CERCAM, CERK, CERS2, CETN2, CETN3, CFAP100, CFAP36, CFDP1, CGGBP1, CHCHD4, CHD7, CHORDC1, CHP1, CHST14, CHTF18, CIAO2A, CIC, CIRBP, CISD1, CKS2, CLEC3B, CLMP, CLPTM1L, CNST, COA7, COG1, COG5, COG8, COL11A1, COL12A1, COL1A1, COL1A2, COL2A1, COL5A1, COL5A2, COL6A1, COL6A2, COL6A6, COL7A1, COMMD6, COMP, COPRS, COX4I1, COX6B1, COX7A2, COX7A2L, COX7B, COXFA4, CP, CPD, CPQ, CRELD1, CRELD2, CRIP2, CRIPT, CST3, CTBS, CTH, CTHRC1, CTNNBL1, CTPS1, CTSA, CTSB, CTSC, CUX2, CWC15, CYB5B, CYP27A1, CYTH1, DAAM2, DAPK1, DAXX, DCTD, DDAH2, DDX18, DDX21, DDX28, DDX39A, DDX55, DDX60L, DENND11, DFFA, DGAT1, DGKH, DGLUCY, DGUOK, DHCR24, DHCR7, DHX15, DIPK1A, DIS3, DIS3L, DLC1, DLGAP5, DLX5, DNAI3, DNAJB2, DNASE2, DNMBP, DNMT3A, DRG2, DSG3, DSN1, DSTN, DUSP26, DYNLRB1, DYSF, E2F4, EBPL, EDIL3, EHD3, EIF4A1, EIF4A2, EIF4H, ELAVL2, ELK1, ELOB, EMC2, EMG1, EML2, ENAH, ENDOG, EP300, EPDR1, EPHA5, EPHX1, ERBB2, ERLIN2, ESYT2, ETF1, EXOSC9, EXT2, EXTL2, EZR, F2, F5, F9, FADS1, FADS2, FAM169A, FAM32A, FANCD2, FANCI, FAT3, FBLN1, FBN2, FBXL12, FBXO21, FCGRT, FDX1, FERMT2, FGFBP2, FGFR3, FKBP10, FKBP4, FKBP7, FKBP8, FKRP, FMNL3, FNDC3A, FPGS, FPGT, FRAS1, FRMD4A, FRMD6, FRMD8, FSAF1, FSTL1, FTH1, FTL, FUCA2, G6PD, GAA, GALNS, GBP1, GC, GCNT1, GGA2, GGPS1, GIGYF1, GJC1, GKAP1, GLCE, GLG1, GLI4, GLIPR2, GLRX5, GLUL, GMEB1, GMNN, GNS, GPALPP1, GPN1, GPS2, GPSM2, GPX1, GRB14, GREM1, GTF2B, GTF2F2, GYG2, GYS1, HAUS3, HCCS, HDGFL3, HEATR5A, HEBP2, HECW2, HELLS, HEXA, HEXB, HGF, HINT2, HLA-A, HLA-B, HLA-C, HLA-DRB1, HMCES, HMGCLL1, HMGCR, HMGCS1, HMGN1, HMGN5, HPCAL1, HPX, HRNR, HSD17B11, HSD17B7, HSD17B8, HSPA13, HSPE1, IFI35, IFIT1, IFIT3, IFNG, IGF2BP1, IGF2R, IKBKE, IKZF3, ILDR2, INTS14, INTS9, IRAK1, IRAK4, ISG20L2, ITGA11, ITGA7, ITGB4, ITGB5, ITIH1, ITIH2, ITIH4, ITPR2, JAGN1, JMJD1C, JMJD6, JTB, KANK1, KBTBD6, KCTD5, KDELR1, KDM4A, KDM5B, KDM5C, KIAA0319L, KIAA1143, KIF1C, KLHL22, KLHL36, KLKB1, KMT2C, KRT1, KRT9, LAMB2, LAMC1, LCLAT1, LCMT1, LGALS1, LGALS3BP, LGMN, LIG4, LIMS1, LIPA, LIPG, LOXL2, LPCAT1, LRCH3, LRRC15, LRRC17, LRRC8D, LSM1, LSM2, LSM6, LSM7, LSS, LTAP1, LTF, LYSMD3, MACROD2, MAF1, MAGEA1, MAGEA2, MAGEA4, MAGEA9, MAGED1, MAN2B2, MAP1LC3A, MAP2K3, MAPKAP1, MARCHF6, MARCKS, MASTL, MBD2, MBNL1, MCFD2, MCM3AP, MCOLN1, MCUB, MDK, ME2, MED16, MEF2A, MEF2C, MEF2D, MEIS1, METAP2, METTL5, MGST1, MICAL2, MIDEAS, MLYCD, MMAB, MMP13, MMP2, MMS19, MOB1B, MOB3A, MOCS2, MORC3, MPDZ, MRC2, MRPL10, MRPL20, MRPL3, MRPL32, MRPL55, MRPS28, MRTO4, MSN, MSRB3, MTCH1, MTCH2, MTCL1, MTCL2, MTDH, MTFR1L, MTMR3, MTPN, MTRR, MUL1, MXRA8, MYL6, MYO1C, MYO1E, MYO5C, MYOF, N4BP2L2, NABP1, NACC1, NARF, NARS1, NBDY, NCAM1, NCAPH2, NDC80, NDE1, NDRG1, NDUFB11, NDUFB7, NDUFS4, NDUFS6, NDUFV2, NECAP2, NECTIN2, NEU1, NEXN, NFATC3, NFIX, NFKBIA, NFX1, NFYA, NFYC, NISCH, NKIRAS2, NMT1, NNMT, NOA1, NOC3L, NOCT, NOMO3, NONO, NOP2, NOP56, NOP58, NOTCH2NLA, NPC2, NQO1, NR1H2, NSDHL, NTM, NUCKS1, NUDT12, NUDT16, NUDT19, NUP54, NUP62, NUSAP1, NXT1, OCIAD2, OCRL, ODF2, ODR4, OGFOD1, OPHN1, ORC6, OS9, OSBPL8, OSBPL9, OTUD7B, P3H3, P4HA2, PABPC1, PACC1, PACS2, PAFAH2, PARP4, PATJ, PAXBP1, PAXX, PBXIP1, PCBD1, PCBP2, PCNP, PCOLCE, PDCD4, PDE2A, PDE5A, PDE6D, PDK2, PDZD11, PEAK1, PEPD, PEX13, PGRMC1, PHGDH, PHKA2, PHPT1, PI4K2A, PIGK, PIP4P2, PITPNB, PKD1L3, PKN3, PLD3, PLEKHA4, PLEKHN1, PLPP3, PMS1, PODXL2, POLE3, POLK, POLR1F, POLR2C, POLR2G, POMGNT1, POMGNT2, POMP, PORCN, POTEJ, PPHLN1, PPIL2, PPME1, PPOX, PPP1R1B, PPP2CA, PPP3R1, PPP6R1, PPWD1, PQBP1, PRCC, PREPL, PRKAA1, PRKAB1, PRKAG2, PRKCA, PRKCI, PRMT5, PROCR, PRPF31, PRRC2B, PRSS23, PRSS50, PRUNE2, PSAT1, PSMB10, PSMB4, PSMD1, PSMD3, PSPC1, PSPH, PTCD1, PTGES3, PTGFRN, PTMA, PTS, PUM2, PURA, PYGB, PYGO2, QARS1, R3HDM1, RAB43, RAB6B, RABEPK, RABGAP1L, RAC1, RAF1, RAPGEF2, RBBP4, RBBP9, RBM25, RBM33, RBM47, RBM5, RCOR3, RDX, RECQL5, REEP1, RER1, RFC1, RFC2, RFC3, RFC4, RFC5, RFLNB, RGCC, RIC8B, RLIG1, RNASEH2A, RNASEH2B, RNASEH2C, RNF121, RNF168, RNF181, ROGDI, RPAP2, RPL5, RPS19BP1, RPS21, RPS27A, RPS27L, RPS28, RPUSD4, RRP12, RTF2, RTL8C, RUBCN, RWDD1, S100A1, S100A8, SAMD1, SAMD11, SAMD4B, SAMHD1, SAP30BP, SBDS, SCARF2, SCPEP1, SDE2, SDF4, SDHAF2, SEC14L1, SEL1L, SELENOF, SELENOH, SELENON, SEPTIN10, SEPTIN4, SERINC3, SERINC5, SERPINA7, SERPINC1, SERPINF1, SESTD1, SETD7, SF3B5, SH2B2, SH3BGRL, SHARPIN, SIDT2, SIK2, SKP1, SLBP, SLC1A3, SLC25A20, SLC25A5, SLC25A6, SLC29A1, SLC30A6, SLC34A3, SLC39A8, SLC5A3, SLC75A1, SLC7A6, SLIRP, SMAD2, SMNDC1, SNAP29, SNAPC1, SNRPD1, SNX8, SOX9, SPANXD, SPARC, SPATA20, SPC24, SPIN1, SPIN4, SPINDOC, SREBF2, SRP14, SRR, SSR1, SSR2, SSU72, STBD1, STK32C, STK38L, STOM, STXBP4, SUCLG2, SUMO1, SUN2, SUOX, SUPT4H1, SUV39H2, SV2A, SYNCRIP, SYNGR2, SYPL1, TAF15, TAF8, TANGO6, TARS1, TBC1D22A, TBCB, TBL1X, TCEAL4, TCF25, TECPR2, TENM2, TERF2IP, TES, TEX30, TF, TFAP4, TFCP2, TGOLN2, THAP4, THBS1, THNSL1, THYN1, TIA1, TIMM17B, TIMP2, TIPIN, TKT, TMCO6, TMED10, TMED2, TMEM115, TMEM119, TMEM120A, TMEM131, TMEM184B, TMEM230, TMEM43, TMEM9, TMEM97, TMF1, TNK2, TNRC6C, TOMM40, TOP1, TP53BP1, TPP1, TPRKB, TRAF7, TRAPPC2L, TRIM24, TRIM3, TRIM32, TRIR, TRMT10A, TRMT11, TRMT112, TSC22D2, TSEN15, TSEN34, TSLIG2, TSPYL1, TTC12, TTC4, TTR, TUBGCP5, TUFT1, TWF2, TWSG1, TXNDC16, TXNDC17, TYMS, TYW3, TYW5, UAP1L1, UBAC2, UBE2E3, UBE2L6, UBE2R2, UBE2T, UBE2V2, UBL5, UBR3, UCK1, UFM1, UHRF1, ULBP2, USP1, USP12, USP33, USP46, USP54, VASN, VNN1, VPS25, VPS26A, VRK1, VSNL1, WBP4, WEE1, WWC2, WWP2, XPNPEP3, XPR1, YPEL5, YY1AP1, ZBED8, ZC4H2, ZCCHC8, ZCRB1, ZFAND5, ZFAND6, ZFHX4, ZFP36L1, ZFY, ZNF112, ZNF143, ZNF217, ZNF277, ZNF318, ZNF326, ZNF408, ZNF532, ZNF593, ZNF609, ZNF622, ZNF664, ZNF879, ZWILCH, ZWINT
